Source: Rummagene, which extracts columns of genes from supplementary tables. Genes are given as human symbols even where the study used another organism, and not in the table's order.

Genes (9): ERBB2, SDHC, PIK3CA, PTEN, CHEK2, PDGFRA, BRCA1, ATM, KIT
Column: 12885_2023_10684_MOESM2_ESM.xlsx-somatic-Unnamed_4
Caption: are sequenced in one reaction together, and it is difficult to determine if the **2**  Supplementary Material 2

Genes (7): KRAS, BRCA2, CHEK2, SMAD4, MET, MSH6, SDHC
Column: 12885_2023_10684_MOESM1_ESM.xlsx-Sheet1-Unnamed_1
Caption: Supplementary Material 1

Genes (6): CDH1, STK11, NRAS, PDGFRA, MUTYH, EPCAM
Column: 12885_2023_10684_MOESM1_ESM.xlsx-Sheet1-Unnamed_2
Caption: Supplementary Material 1

Genes (7): EGFR, BRAF, CYP2D6, PIK3CA, GALNT12, PMS2, TP53
Column: 12885_2023_10684_MOESM1_ESM.xlsx-Sheet1-Unnamed_3
Caption: Supplementary Material 1

Genes (7): ERBB2, APC, AKT1, DPYD, PMS1, GREM1, POLD1
Column: 12885_2023_10684_MOESM1_ESM.xlsx-Sheet1-Unnamed_4
Caption: Supplementary Material 1

Genes (7): HRAS, PTCH1, ATM, BLM, POLE, MLH1, UGT1A1
Column: 12885_2023_10684_MOESM1_ESM.xlsx-Sheet1-Unnamed_5
Caption: Supplementary Material 1

Genes (6): MSH2, KIT, BMPR1A, BRCA1, PTEN, SDHB
Column: 12885_2023_10684_MOESM1_ESM.xlsx-Sheet1-Unnamed_6
Caption: Supplementary Material 1

Paper: PMC9993699
